Paper: PMC12450472
Source: Rummagene, which extracts columns of genes from supplementary tables. Genes are given as human symbols even where the study used another organism, and not in the table's order.

Column: joces-138-263803-TableS2.xlsx-Main-Unnamed_8
Genes (64): KRT33B SERPINC1 FABP3 KRT9 KRT10 APOA4 APOA1 CFI F5 KRT7 FLG KRT2 KRT6A KRT34 FGA KRT4 UBB ACTB LTF KRT25 KRT71 CTSD LALBA CSN3 CSN1S1 FLG2 KRT5 SERPINA1 KRT23 KRT83 GSTP1 CSN2 KRT86 KRT85 KRT3 C4A TF KRT6C LYZ AMBP KRT79 PPIA KRT17 KRT12 PRDX1 KRT1 PRSS1 KRT36 KRT6B KRT28 KRT19 APOA2 HRNR ALDOA ALB KRT31 CAT KRT15 KRT77 C3 TXN KRT16 ORM1 KRT14
